Paper: PMC10614513
Source: Rummagene, which extracts columns of genes from supplementary tables. Genes are given as human symbols even where the study used another organism, and not in the table's order.

Column: Supplementary_material-Suppl.2-s2.docx-5-Closest_gene_to_lead_SNP
Genes (14): ABO, GREB1, FSHB, CD109, PTPRO, RNLS, KDR, GDAP1, RSPO3, SYNE1, EEFSEC, VEZT, WNT4, SKAP1

Column: Supplementary_material-Suppl.2-s2.docx-6-GENE
Genes (44): SP2, SRP14, CD109, CBX1, RMND1, PRR15L, SEMA3F, SYNE1, HMGA1, CCDC170, SNX11, CDC42, NEMP1, PTPRO, VPS13B, PAPPA2, ESR1, SKAP1, ZBTB2, WNT4, KDR, ATG7, RNLS, CRIM1, ARL14EP, PMCH, GREB1, SKIDA1, VIP, IGF1, NAB2, VEZT, GDAP1, FSHB, RSPO3, PARPBP, RIN3, MLLT10, GNAT1, FGD6, PNPO, DCPH1, TAC3, STK3

Column: Supplementary_material-Suppl.2-s2.docx-7-Closest_gene_to_lead_SNP
Genes (48): ING5, GCKR, EFR3B, SATB2, GLCCI1, CIMAP1A, STN1, TNRC6B, PTPRR, WT1, SULT1B1, RBM38, EXO1, HEATR3, TMEM120B, STMN3, WNK1, TP53, NPAT, THADA, SESN1, ZNRF3, PDLIM5, ZNF257, WNT4, CD44, GREB1, SKIDA1, PAPPA, ZNF346, ITPR1, RNF135, SHMT1, MYH9, THRB, ZBTB18, CD109, MCM8, SYNE1, RBPMS, RILPL2, TERT, FSHB, METAP1, RNLS, DMRT1, REV1, ZEB1

Column: Supplementary_material-Suppl.2-s2.docx-8-GENE
Genes (122): CHRNB1, MDM4, RBPMS, SLC38A4, ZNF257, SENP3, CD109, CD44, XBP1, SIRT3, LNX1, EFR3B, LYG1, CLPTM1L, ARHGEF15, HEATR3, VAMP2, SYNE1, KCTD11, NLGN2, ESR1, METAP1, MYNN, AURKB, SULT1E1, WNT4, RIC8A, BORCS6, ZNRF3, GSTO2, WBP4, JMJD7, CTC1, POMC, GREB1, ING5, ACAT1, TNFSF12-TNFSF13, SLC6A18, CCDC117, CNEP1R1, SLC25A35, SHMT1, ELF1, SLC38A2, SPEM1, SKIDA1, MLLT10, PER1, CIMAP1A, SLC38A1, SACK1F, FLII, TMEM107, HSPA4, CHMP2A, FIP1L1, LRRC34, FOXO1, ZNF676, SLC6A19, MAPKBP1, WT1, POGLUT3, COG6, TP53, TERT, PDLIM5, CD68, KANK1, HELZ2, TOP3A, CDC42, SCGB1C1, CELA3A, STN1, LRRC31, TNRC6B, SESN1, LRRIQ4, EIF4A1, UBE2M, HSCB, RANGRF, IGF2BP2, TRIM28, ARL14EP, ARMC2, REV1, DNM3, THRB, C11orf65, SPEM2, MRPS31, TNFSF12, FGF11, EIF5B, SULT1B1, HK3, SMCR8, DMRT1, RNF135, NPAT, TMEM256, TNFSF13, DTYMK, SLC4A7, THADA, ITPRIP, NLRP6, BET1L, CCNE1, TMEM95, ACTRT3, MYH9, PFAS, ACAP1, PSMD13, RNLS, TXNDC9, EIF4E, ZFP36L2

Column: Supplementary_material-Suppl.2-s2.docx-9-GenomicLocus
Genes (12): NRBP1, MPV17, PPM1G, EIF2B4, DENND1A, SNX17, IFT172, FNDC4, GCKR, ZNF513, GTF3C2, KRTCAP3

Column: Supplementary_material-Suppl.2-s2.docx-11-Closest_gene_to_lead_SNP; Supplementary_material-Suppl.2-s2.docx-11-Closest_gene_to_lead_SNP_1
Genes (7): GMNC, MCM8, ATOH1, SLC19A2, EEFSEC, ARL14EP, TP53

Column: Supplementary_material-Suppl.2-s2.docx-17-Associated_with_genome-wide_SNPs
Genes (26): DNM3, GREB1, WNT4, CD109, HSPA4, SCGB1C1, EEFSEC, MCM8, TERT, CIMAP1A, ESR1, TP53, SYNE1, ACTRT3, MLLT10, RIC8A, MYNN, ARL14EP, FSHB, RNLS, LRRC34, CDC42, BET1L, SEMA3F, SKIDA1, GNAT1

Column: Supplementary_material-Suppl.2-s2.docx-21-Closest_Gene
Genes (16): GMNC, TERT, HEATR3, RUNX1, SYNE1, SKAP1, SKIDA1, LRRC31, SALL1, GREB1, RNLS, DOCK5, EEFSEC, GNAT1, FSHB, WT1

Column: Supplementary_material-Suppl.2-s2.docx-22-Gene
Genes (42): FSHB, NEMP1, CDKAL1, CALCRL, DNM3, LPIN3, ARL14EP, PLCG1, SP2, TERT, LRRC31, MLLT10, GREB1, SEMA3F, CLPTM1L, PAPPA2, EEFSEC, PNPO, NUP88, GMNC, SYNE1, GNAT1, HEATR3, C1QBP, FOXO1, RPAIN, TOP1, HSPA4, HMGA1, CAMKV, SKIDA1, SMIM29, CNEP1R1, NAB2, BMPR1B, PRR15L, DNAJC1, RNLS, MPPED2, RSPO3, SKAP1, SLC38A2

Column: Supplementary_material-Suppl.2-s2.docx-24-Unnamed_8
Genes (7): ESR1, GREB1, GMNC, FSHB, TERT, MLLT10, LRRC31
